Paper: PMC5993014
Source: Rummagene, which extracts columns of genes from supplementary tables. Genes are given as human symbols even where the study used another organism, and not in the table's order.

Column: main.nxml--Target_gene
Caption: were significantly downregulated by these v-miRs in our previously published microarray (GSE107005). Table 1, **Table 2**  Predicted miR-K12-3 binding sites on the downregulated host genes. Sequence alignment of selected potential miR-K12-3 binding sites on the predicted targets is shown. Only the binding sites with mfe<−20 kcal/mol are listedCBX5GOLGA3UIMM21UBL1XFKBP14DSUNORC2COPAPOLR3BRAB3DSLC1A4CCND2CD101RAB40BPIUPNM3
Genes (11): CBX5, CCND2, CD101, COPA, FKBP14, GOLGA3, ORC2, POLR3B, RAB3D, RAB40B, SLC1A4
